Paper: PMC10293385 (part 4 of 4)
Gene lists read by software from the paper's tables and supplementary files (Rummagene). Names were converted to human gene symbols, whatever the organism studied; row order is not kept.

Column: 12020_2023_3349_MOESM1_ESM.docx-2-Gene_7
Caption: as an internal reference for gene detection. Primer sequences were shown in Supplementary Table **S1**  Supplementary_Material revised
Genes (1705): ABTB3 ACACB ACER3 ACO1 ACOX1 ACSL5 ACSS2 ADARB2 ADCY5 ADGRG1 ADH1B ADIPOQ AGFG2 AGPAT2 AIFM2 AKR1C1 AKT2 ALDH2 ALDH3B2 ALOX15B ALPL ANTXR2 AOC3 AP1M2 APBB1IP APCDD1L APOE APOL6 ARHGAP29 ARHGAP42 ARHGEF5 ATP2B2 ATP9A B3GALT5 B4GALT3 BAIAP2L1 BCAP29 BDH1 BLCAP BLTP3B BOK BTD BUD23 C14orf180 C2CD2 C6orf132 CA5B CACNA2D1 CALB2 CALML5 CAMK2N1 CAPN12 CAPS CASZ1 CAT CBLL2 CBS CCDC178 CCDC50 CCDC85C CCN6 CD200 CD300LG CD36 CDC42BPG CDC50B CDCP1 CDK18 CEBPA CELF2 CEMIP2 CFAP44 CFAP52 CGN CHDH CHKA CHPF2 CHST1 CIDEA CIDEC CIMIP4 CLDN3 CLDN7 CLDN8 CNOT12 COL15A1 COL17A1 COL4A1 COL4A2 CPM CPNE8 CRYAB CSTA CTNNBIP1 CTTNBP2NL DBNDD1 DCAF11 DCD DENND2B DERL3 DGAT2 DHFR DLK1 DNAI3 DOCK11 DOCK4 DRC5 DSEL DYNC2I2 DYNLT2B ECE1 EDN3 EDNRA EEPD1 EIF4G3 ELMOD3 ELOB ENTR1 EPB41L3 EPHB3 EPS8L2 ERBB2 ERBB4 ERLN EVPL F5 FABP4 FAH FAM222A FAM3D FBP1 FGF10 FGF2 FGL2 FILIP1L FKBP2 FMO2 FMO4 FOXL2 FURIN FUT2 FYN G0S2 GALNT6 GCNT3 GFUS GGT6 GIMAP8 GJB5 GLDN GLP1R GLT8D2 GNAI1 GNAL GNMT GPAM GPC3 GPC4 GPD1 GPR157 GPX4 GUCY1B1 GYG2 HADH HDAC4 HID1 HILPDA HIP1 HK2 HNMT HOOK1 HSD11B1 IFT54 IL17RB IL20RA ILDR1 INF2 INTS14 ITGA7 KATNAL1 KCNC4 KCNIP2 KCNN4 KCNQ1 KCNS1 KIDINS220 KLB KLF7 KRT15 KRT19 KRT7 KRT8 LAD1 LARGE2 LARP6 LDAF1 LEP LGALS12 LIPE LIPH LPL LRRC8E LSS LUZP1 LVRN LYSET MALL MAOB MAP4K4 MAP7D1 MAPK10 MCRIP2 ME1 ME3 MEST METTL25B METTL27 MGST1 MMD MRAP MRAS MRTFB MSLN MTCL2 MUC16 MYDGF MYO18A MZB1 NBEAL1 NBEAL2 NCOR2 NEMP1 NEMP2 NEURL3 NHERF2 NIPAL3 NNAT NPAS2 NPR1 NPR3 NQO1 NRCAM OLFML2A OTX1 P3H2 PARP4 PCDH9 PCK1 PEBP4 PECR PFKFB1 PGAP4 PGAP6 PGM1 PID1 PIK3CA PIP4P1 PIP4P2 PKDCC PKP3 PLA2G2C PLAAT3 PLAAT5 PLEKHB1 PLIN1 PLIN4 PLOD2 PLXNA4 PLXNB3 PLXNC1 PNPLA2 POLR1F POSTN PPARG PPP1R1A PRAG1 PREX2 PRKAB2 PRKAR2B PRKCZ PROM2 PRRG4 PSAT1 PYCR1 PYGL PYM1 QKI QPRT RAB17 RAB25 RAB26 RAP1GAP RARRES1 RASAL1 RASD1 RASSF8 RBP4 RDH10 RDH5 RETSAT RFTN2 RHOJ RMDN1 RNF150 ROPN1 ROPN1B RORC RP1L1 RPA2 RPA3 RPA4 RPAP1 RPGR RPGRIP1 RPH3A RPL10L RPL18 RPL22L1 RPL27A RPL39L RPLP2 RPP25L RPP38 RPRM RPS15 RPS16 RPS19BP1 RPS23 RPS3 RPS4Y1 RPS6KA1 RPS9 RRM1 RRM2 RRM2B RSAD2 RSL1D1 RSPH1 RSPH14 RSPH9 RSPO2 RTBDN RTL3 RTN1 RTN4IP1 RTN4RL2 RTP4 RUNDC3B RUNX2 RUNX3 RUVBL1 RWDD3 RXFP3 RXRA RXRB RXRG RYR1 S100A12 S100A13 S100A14 S100A2 S100A6 S100A7 S100A8 S100A9 S100B S100G S100Z S1PR1 S1PR3 SAAL1 SAC3D1 SACK1A SACK1H SAG SALL2 SALL4 SAMD13 SAMD15 SAMD4A SAMD9 SAP30BP SARS2 SASH3 SAT2 SBNO2 SBSPON SCAI SCAMP2 SCAMP3 SCAND3 SCARA3 SCARF1 SCART1 SCCPDH SCD SCFD2 SCG2 SCG5 SCGB1A1 SCGB3A1 SCIMP SCML2 SCML4 SCN10A SCN1B SCN3B SCN4A SCN4B SCN5A SCN7A SCN9A SCNN1A SCO1 SCO2 SCOC SCPEP1 SCRG1 SCRIB SCRN1 SCUBE2 SCUBE3 SCYL3 SDF2 SDHA SDHAF2 SDK1 SDR16C5 SDR39U1 SEC14L5 SEC22A SEC22B SEC31B SECTM1 SEL1L2 SELE SELENBP1 SELENOM SELENON SELENOO SELL SELP SELPLG SEMA3D SEMA3E SEMA4A SEMA4B SEMA4D SEMA5A SEMA5B SENP5 SENP7 SEPHS2 SEPTIN1 SEPTIN9 SERHL2 SERPINA1 SERPINA12 SERPINA9 SERPINB10 SERPINB11 SERPINB7 SERPINB9 SERPIND1 SERPINE1 SERPINE2 SERPINI1 SERTAD1 SERTAD3 SERTAD4 SESN1 SESN2 SETD1B SETD7 SETD9 SEZ6L2 SF3A2 SF3B5 SFN SFR1 SFRP1 SFTPD SFXN3 SGCZ SGIP1 SGK1 SGK2 SGPL1 SGSM2 SGSM3 SGTB SH2B2 SH2D2A SH2D4A SH2D4B SH3BGR SH3GL1 SH3PXD2B SH3RF1 SH3RF2 SH3TC1 SHARPIN SHC1 SHC3 SHISA2 SHISA3 SHISA6 SHISA7 SHISA8 SHMT2 SHOX SHOX2 SHPK SHPRH SHROOM2 SIDT1 SIDT2 SIGIRR SIGLEC10 SIGLEC5 SIGLEC9 SIK1 SIK2 SIL1 SIMC1 SIN3B SIPA1L3 SIRPA SIRPB2 SIRPD SIRPG SIRT4 SIX1 SIX2 SIX5 SIX6 SKA3 SKAP1 SKAP2 SKIDA1 SKIL SLA2 SLAIN1 SLAMF1 SLAMF6 SLAMF8 SLC10A1 SLC10A3 SLC12A1 SLC12A5 SLC12A7 SLC12A8 SLC15A3 SLC16A14 SLC16A2 SLC16A9 SLC17A2 SLC17A3 SLC17A4 SLC17A7 SLC18A1 SLC18A2 SLC18B1 SLC19A2 SLC19A3 SLC1A5 SLC20A2 SLC22A13 SLC22A15 SLC22A17 SLC22A2 SLC22A24 SLC22A3 SLC22A9 SLC23A1 SLC23A2 SLC23A3 SLC24A3 SLC25A1 SLC25A11 SLC25A14 SLC25A18 SLC25A2 SLC25A20 SLC25A23 SLC25A25 SLC25A27 SLC25A29 SLC25A33 SLC25A37 SLC25A38 SLC25A39 SLC25A40 SLC25A45 SLC25A51 SLC26A11 SLC26A6 SLC26A8 SLC26A9 SLC27A1 SLC27A6 SLC29A3 SLC29A4 SLC2A1 SLC2A12 SLC2A2 SLC2A3 SLC2A4 SLC2A4RG SLC2A9 SLC30A1 SLC30A3 SLC35A5 SLC35B4 SLC35D4 SLC35F1 SLC35F3 SLC35F6 SLC35G1 SLC37A1 SLC37A2 SLC37A3 SLC37A4 SLC38A11 SLC39A1 SLC39A10 SLC39A2 SLC39A4 SLC43A1 SLC43A3 SLC44A2 SLC44A4 SLC45A4 SLC47A1 SLC48A1 SLC4A11 SLC4A2 SLC4A3 SLC51A SLC51B SLC52A1 SLC52A2 SLC5A10 SLC5A2 SLC5A3 SLC67A1 SLC68A1 SLC6A12 SLC6A16 SLC6A18 SLC6A9 SLC7A11 SLC7A13 SLC7A5 SLC7A6 SLC7A7 SLC7A8 SLC7A9 SLC8A2 SLC8A3 SLC9A3 SLC9A9 SLCO1B1 SLCO1B3 SLCO2A1 SLCO4C1 SLCO6A1 SLFN12 SLITRK1 SLITRK2 SLITRK3 SLN SMAD7 SMAGP SMARCAL1 SMC1B SMC6 SMCP SMG8 SMIM10 SMIM13 SMIM20 SMIM3 SMKR1 SMN1 SMO SMOC1 SMOC2 SMPD1 SMPD2 SMPX SMUG1 SMURF1 SMYD3 SMYD4 SMYD5 SNAI3 SNAP91 SNAPC1 SNAPIN SND1 SNF8 SNN SNRK SNRNP200 SNRNP25 SNRNP70 SNRPA1 SNRPB SNRPF SNRPN SNTG1 SNX12 SNX15 SNX16 SNX17 SNX20 SNX27 SNX29 SNX30 SNX31 SNX33 SNX5 SOCS2 SOCS3 SOD2 SOHLH2 SORBS1 SORBS2 SORBS3 SORT1 SOS1 SOST SOSTDC1 SOWAHA SOWAHC SOX13 SOX17 SOX7 SP4 SP7 SPACA1 SPACA6 SPACA7 SPAG1 SPAG17 SPAG4 SPAG5 SPART SPATA12 SPATA16 SPATA18 SPATA2 SPATA2L SPATA32 SPATA45 SPATA7 SPATC1L SPATS1 SPC25 SPDEF SPDYE2 SPECC1 SPECC1L SPESP1 SPHK1 SPHKAP SPI1 SPIC SPICE1 SPIDR SPIN4 SPINK1 SPINK13 SPINK2 SPINK4 SPINK5 SPMIP10 SPMIP8 SPMIP9 SPNS2 SPOCK2 SPON1 SPP1 SPP2 SPRED2 SPRR2B SPRR2G SPRR4 SPRY1 SPRY3 SPRYD7 SPSB1 SPTA1 SPX SQSTM1 SRBD1 SRF SRGN SRM SRP68 SRPX2 SRRD SRRM5 SRXN1 SRY SS18L1 SS18L2 SSH1 SSRP1 SSX1 ST18 ST3GAL5 ST6GALNAC1 ST6GALNAC2 ST6GALNAC3 STAC STAC2 STAMBPL1 STAP1 STARD10 STARD3NL STARD4 STARD5 STARD6 STARD8 STARD9 STAT2 STAT4 STAT5B STBD1 STC1 STIL STING1 STIP1 STK10 STK17A STK26 STK32A STK32B STK36 STMN2 STOML2 STOML3 STOX1 STPG2 STRADA STRADB STRIP1 STRN3 STRN4 STT3A STX10 STX11 STX18 STX19 STX1B STX3 STX4 STX5 STX8 STXBP2 STXBP3 STYXL1 SUGCT SUGP2 SULT1A1 SULT1B1 SULT1C4 SUMF1 SUOX SUPT6H SUPV3L1 SURF1 SUSD1 SUSD2 SUSD5 SUV39H1 SV2A SWI5 SWT1 SYAP1 SYBU SYCE1L SYCE2 SYCE3 SYCN SYCP2L SYCP3 SYDE2 SYN1 SYNC SYNDIG1 SYNE3 SYNGR3 SYNGR4 SYNM SYPL2 SYT1 SYT15 SYT17 SYT3 SYT4 SYT7 SYTL4 SYTL5 TAAR5 TAAR8 TAAR9 TAB1 TAC3 TACR1 TACR3 TADA3 TAF12 TAF13 TAF1C TAF1D TAF1L TAF6 TAGLN TALDO1 TANC2 TANGO2 TANGO6 TAP1 TAP2 TAPBPL TARBP1 TARBP2 TARP TAS1R2 TAS2R1 TAS2R10 TAS2R13 TAS2R19 TAS2R3 TAS2R38 TAS2R4 TAS2R41 TAS2R5 TAS2R50 TAS2R7 TAS2R9 TBC1D10B TBC1D10C TBC1D12 TBC1D14 TBC1D16 TBC1D17 TBC1D25 TBC1D2B TBC1D4 TBC1D7 TBC1D9B TBCB TBCC TBL1Y TBP TBX15 TBX20 TBX21 TCEA3 TCEAL2 TCEAL7 TCEAL9 TCERG1L TCF19 TCF24 TCF7 TCHH TCIRG1 TCL1A TCL1B TCP11 TCP11L2 TCTN1 TCTN2 TDRD10 TDRD12 TDRD5 TDRD6 TDRD7 TEAD3 TEAD4 TEC TECTB TEF TEK TEKT3 TENM1 TENM2 TENM3 TENM4 TENT5B TESK1 TESK2 TESPA1 TEX14 TEX22 TEX26 TEX36 TEX38 TEX9 TF TFAP2B TFAP2E TFE3 TFF1 TFF3 TFIP11 TFPI TFPI2 TFRC TG TGFB1 TGFB1I1 TGIF2 TGIF2LY TGM2 TGM3 TGM5 TGM7 THAP10 THAP11 THBD THBS1 THBS3 THBS4 THEM5 THEM6 THEMIS2 THG1L THNSL2 THRSP THSD7A THSD7B THTPA THUMPD2 THY1 TIAM1 TIFAB TIGD1 TIGD2 TIGD7 TIGIT TIMD4 TIMM10 TIMM22 TIMM23 TIMM8B TIMP1 TIMP4 TIPARP TIPE1 TIPE2 TIPIN TJAP1 TJP3 TKT TLCD1 TLCD2 TLE1 TLL1 TLN2 TLR1 TLR10 TLR2 TLR5 TLR6 TLR8 TLR9 TLX1 TLX3 TM2D2 TM4SF18 TM4SF4 TM6SF1 TM7SF3 TM9SF1 TMA16 TMC1 TMC2 TMC5 TMC6 TMCC3 TMCO2 TMCO6 TMED9 TMEM100 TMEM109 TMEM11 TMEM115 TMEM117 TMEM119 TMEM120A TMEM120B TMEM126A TMEM128 TMEM130 TMEM132C TMEM132D TMEM140 TMEM143 TMEM147 TMEM150A TMEM150B TMEM150C TMEM154 TMEM156 TMEM158 TMEM170B TMEM171 TMEM176B TMEM178A TMEM184B TMEM187 TMEM200A TMEM203 TMEM205 TMEM208 TMEM209 TMEM216 TMEM217 TMEM219 TMEM222 TMEM235 TMEM239 TMEM252 TMEM253 TMEM26 TMEM273 TMEM35A TMEM37 TMEM39B TMEM42 TMEM45B TMEM52 TMEM54 TMEM60 TMEM68 TMEM71 TMEM74B TMEM86A TMEM88 TMEM95 TMEM97 TMEM98 TMIGD2 TMPRSS11E TMPRSS12 TMPRSS2 TMPRSS3 TMPRSS4 TMSB4Y TMUB2 TNC TNF TNFAIP2 TNFAIP3 TNFAIP6 TNFRSF10A TNFRSF10B TNFRSF10C TNFRSF10D TNFRSF11B TNFRSF13C TNFRSF1A TNFRSF1B TNFSF13B TNFSF15 TNFSF18 TNFSF8 TNFSF9 TNIP2 TNK2 TNMD TNN TNNC2 TNNI3K TNP2 TNR TNS3 TNS4 TOE1 TOMM34 TOR1B TOR4A TOX3 TP53 TP53BP2 TP53I3 TP53INP2 TPBG TPBGL TPCN1 TPD52L2 TPM2 TPPP3 TPRG1 TPRG1L TPSAB1 TPSB2 TPST1 TPST2 TPX2 TRABD2B TRAIP TRAM1L1 TRANK1 TRAPPC2L TRAPPC3L TRAPPC5 TRAPPC6A TRAPPC6B TRARG1 TRAT1 TREM1 TREML1 TREML2 TRH TRHDE TRIAP1 TRIB1 TRIL TRIM14 TRIM16 TRIM24 TRIM26 TRIM28 TRIM32 TRIM35 TRIM37 TRIM40 TRIM47 TRIM51 TRIM56 TRIM59 TRIM6 TRIM67 TRIM68 TRIM8 TRIP13 TRIP4 TRIP6 TRIT1 TRMT10C TRNP1 TRPC5OS TRPV2 TSC22D2 TSC22D3 TSEN2 TSEN34 TSHB TSHZ1 TSHZ2 TSPAN1 TSPAN11 TSPAN14 TSPAN15 TSPAN2 TSPAN8 TSPO TSPO2 TSPY1 TSPYL2 TSPYL6 TSSC4 TST TSTD2 TTC1 TTC13 TTC27 TTC29 TTC31 TTC32 TTC39C TTC4 TTC8 TTC9 TTI2 TTL TTLL1 TTLL11 TTLL6 TTPA TTYH1 TTYH2 TTYH3 TUBA1B TUBA1C TUBA4A TUBAL3 TUBB1 TUBB2B TUBB3 TUBB4A TUBD1 TUBE1 TUBG1 TUBG2 TVP23C TWIST1 TXN2 TXNDC11 TXNDC16 TXNDC17 TXNDC8 TYK2 TYMS TYR TYRP1 TYW1 TZMP1 U2AF1L4 UAP1L1 UBAC1 UBAP2 UBC UBE2C UBE2L6 UBE2M UBE2NL UBE2QL1 UBE2S UBE2T UBE2Z UBL4A UBL4B UBL5 UBQLNL UBXN11 UBXN8 UCP2 UFSP2 UGT1A6 UGT2B28 UGT3A1 UHRF1 ULK3 UMAD1 UNC119B UNC13B UNC45A UNC45B UNC50 UNC5CL UNC5D UNG UPK1A UPK1B UPK2 UPP2 UPRT UQCR10 UQCR11 UQCRC1 UQCRFS1 URB2 URGCP URM1 USH1C USP13 USP18 USP21 USP3 USP35 USP36 USP43 USP51 UST UVRAG VAMP1 VAMP5 VANGL2 VASN VASP VAT1L VAV1 VAX2 VCAM1 VCP VEGFB VEGFC VENTX VGLL2 VGLL3 VGLL4 VIPR1 VKORC1L1 VLDLR VMP1 VN1R1 VN1R2 VN1R4 VN1R5 VNN2 VPREB1 VPREB3 VPS26B VPS28 VPS33B VPS37B VPS4A VPS4B VPS72 VPS8 VRK1 VSIG10 VSTM1 WARS1 WAS WASF3 WBP2 WBP2NL WDR18 WDR20 WDR35 WDR41 WDR43 WDR45 WDR45B WDR54 WDR70 WDR73 WDR77 WDR81 WDR86 WDR93 WDSUB1 WEE1 WFDC1 WFDC10B WFDC11 WFDC12 WFDC2 WFDC5 WFDC9 WFS1 WHAMM WIF1 WNK1 WNK2 WNT10B WNT2 WNT2B WNT8A WNT9B WSB1 WT1 XAB2 XAGE2 XCL1 XCR1 XG XIRP1 XKR7 XKRX XPA XPC XPO5 XRCC2 XRN2 XXYLT1 YAF2 YARS1 YARS2 YBX2 YEATS2 YEATS4 YIF1A YIPF1 YIPF2 YIPF4 YOD1 YPEL3 YPEL4 YRDC YTHDF1 YWHAH YY1AP1 ZBED1 ZBED2 ZBED3 ZBED4 ZBED5 ZBED6 ZBED8 ZBP1 ZBTB1 ZBTB16 ZBTB26 ZBTB39 ZBTB41 ZBTB42 ZBTB47 ZBTB6 ZBTB7C ZBTB8A ZBTB9 ZC2HC1B ZC2HC1C ZC3H12C ZC3H12D ZC3H18 ZC4H2 ZCCHC10 ZCCHC12 ZCCHC18 ZCWPW1 ZDBF2 ZDHHC17 ZDHHC21 ZDHHC23 ZDHHC4 ZDHHC9 ZEB2 ZFAND2A ZFAND2B ZFAND5 ZFAT ZFP30 ZFP36 ZFP37 ZFP57 ZFP92 ZFPM2 ZFY ZFYVE1 ZFYVE9 ZHX1-C8orf76 ZIC1 ZIC2 ZIC3 ZIC5 ZKSCAN4 ZMAT1 ZMAT4 ZMAT5 ZMIZ1 ZNF10 ZNF100 ZNF132 ZNF133 ZNF134 ZNF138 ZNF140 ZNF154 ZNF157 ZNF16 ZNF175 ZNF18 ZNF184 ZNF185 ZNF197 ZNF211 ZNF213 ZNF223 ZNF227 ZNF232 ZNF234 ZNF239 ZNF25 ZNF250 ZNF251 ZNF256 ZNF266 ZNF267 ZNF280A ZNF280C ZNF283 ZNF284 ZNF300 ZNF317 ZNF318 ZNF32 ZNF320 ZNF324 ZNF329 ZNF331 ZNF34 ZNF35 ZNF354A ZNF354B ZNF366 ZNF367 ZNF385A ZNF385B ZNF385C ZNF385D ZNF394 ZNF415 ZNF418 ZNF430 ZNF432 ZNF439 ZNF441 ZNF442 ZNF461 ZNF462 ZNF468 ZNF470 ZNF474 ZNF480 ZNF483 ZNF484 ZNF486 ZNF488 ZNF490 ZNF491 ZNF492 ZNF501 ZNF503 ZNF513 ZNF514 ZNF518B ZNF526 ZNF527 ZNF528 ZNF530 ZNF541 ZNF549 ZNF552 ZNF557 ZNF563 ZNF564 ZNF565 ZNF566 ZNF57 ZNF570 ZNF572 ZNF574 ZNF575 ZNF577 ZNF580 ZNF581 ZNF587 ZNF593 ZNF595 ZNF606 ZNF607 ZNF610 ZNF611 ZNF613 ZNF618 ZNF622 ZNF628 ZNF629 ZNF630 ZNF638 ZNF649 ZNF658 ZNF662 ZNF665 ZNF669 ZNF680 ZNF684 ZNF700 ZNF701 ZNF703 ZNF708 ZNF711 ZNF713 ZNF717 ZNF721 ZNF732 ZNF749 ZNF75A ZNF76 ZNF763 ZNF766 ZNF776 ZNF778 ZNF786 ZNF791 ZNF804A ZNF808 ZNF823 ZNF84 ZNF844 ZNF85 ZNF850 ZNF862 ZNF879 ZNF883 ZNFX1 ZNHIT3 ZNRD2 ZNRF3 ZP2 ZP4 ZPBP ZPBP2 ZPR1 ZSCAN16 ZSCAN21 ZSCAN22 ZSCAN26 ZSCAN31 ZSCAN32 ZSWIM5 ZXDA ZYX ZZZ3

Column: 12020_2023_3349_MOESM1_ESM.docx-7-node1
Caption: as an internal reference for gene detection. Primer sequences were shown in Supplementary Table **S1**  Supplementary_Material revised
Genes (37): AFF1 ANXA7 ARF4 ATP5F1C CRLF1 CTSA CTSB CYFIP1 DAPK1 DDX17 DEGS1 DUSP6 FTO HIGD1A ITM2B JAK1 KIAA0319 LASP1 LPIN1 LYPLA1 MRPS6 MYL12B NDUFA12 NFAT5 NPTN PPP1CC RBPJ SGMS2 SH2B3 SON SSBP3 SUCLG2 SUMO3 TBC1D23 UBE2E1 UBQLN1 YWHAG

Column: 12020_2023_3349_MOESM1_ESM.docx-7-node2
Caption: as an internal reference for gene detection. Primer sequences were shown in Supplementary Table **S1**  Supplementary_Material revised
Genes (44): ADAR APLP2 ARF3 ARF4 ATP5F1C ATP5MF CDC50A CRLF3 CTSA CTSB DAPK1 DDX17 DEGS1 EFR3A FRMD6 FTO GORASP2 JAK1 LASP1 MTCH2 NCK2 NDUFA12 NOTCH2 PEX19 PIAS1 PINX1 PPP1CC PRR15 RASA1 RBPJ RHOBTB3 S100A11 SCARB2 SDCBP SKP1 SNX6 SON UBE2E1 UBQLN1 UTP4 WDFY1 YWHAG ZFR ZMAT3
